Source: Rummagene, which extracts columns of genes from supplementary tables. Genes are given as human symbols even where the study used another organism, and not in the table's order.

Genes (674): A4GALT, ABCA12, ABCA3, ABCB4, ABCG1, ABR, ACP5, ACTR5, ADAM15, ADAMTS2, ADGRF5, ADGRG6, ADIPOQ, ADIPOR2, ADORA2A, ADRA1A, ADRA2A, ADRB1, AFDN, AGAP2, AGO4, AGT, AICDA, AJUBA, AKAP17A, AKT1, AKT2, ALOX15, AMIGO2, ANGPT2, ANKRD17, ANKRD54, ANXA2, ANXA5, AOC2, AP1G1, AP2A1, APAF1, APBB1, APC, APEX1, APOE, ARHGEF16, ARHGEF6, ARL11, ARNT, ASCL1, ATAT1, ATF4, ATP10B, ATP7B, AURKA, AXIN2, B3GALT2, BACE2, BARHL2, BAX, BBC3, BCL2, BCL2L12, BCO2, BCOR, BMP4, BMPR1A, BNIP3, BTNL2, BTRC, BUB1, C9, CA2, CACNB3, CADM1, CALM1, CAMK1D, CAMK2B, CAPRIN1, CARTPT, CASP3, CASQ1, CASS4, CAT, CAV1, CAV2, CBX3, CBX8, CCAR2, CCDC88A, CCN2, CCNB1, CD1D, CD244, CD38, CD3G, CD63, CD84, CD86, CELF2, CEP131, CHD7, CHORDC1, CLIP3, CNGA2, CNIH2, CNTF, CORO1B, COX20, COX7A1, CPEB3, CPS1, CPSF1, CRACR2B, CRADD, CREBL2, CREM, CRH, CRHBP, CRHR1, CRIPTO, CRKL, CRMP1, CRX, CRY1, CSF1, CSH2, CTNNA1, CTPS1, CTSK, CTSZ, CTTNBP2NL, CUL3, CX3CR1, CXCL12, CXCL17, CXCR2, CYP1B1, CYP2D7, CYP2W1, DAAM2, DCTN1, DDR1, DDX3X, DEPTOR, DHFR, DHX30, DHX36, DHX9, DISC1, DIXDC1, DLG1, DLG4, DLGAP5, DLL1, DLX1, DMAP1, DMTN, DNAAF19, DNLZ, DNM2, DNMT3A, DNMT3B, DPYSL2, DRD1, DRD2, DTX4, DVL2, DYNC1LI1, DZIP1, ECHDC1, EDN1, EDN2, EDNRB, EEF1A2, EFNB2, EIF5AL1, EIF5B, EIF6, ELF1, ELK1, ELOB, ENDOG, ENG, ENHO, EOMES, EPHA1, EPHA2, EPHB2, ERBB2, ERBB3, EREG, EXOSC2, EXTL3, FAP, FBN1, FBXO10, FBXW8, FCAR, FFAR2, FGA, FHL2, FHOD1, FIS1, FKBP1B, FLNA, FLRT2, FOXF1, FOXG1, FOXO1, FRK, FSHR, FUCA2, FYN, FZD5, FZD7, G6PD, GAB1, GABRD, GAL, GAPVD1, GAS6, GBX1, GDF5, GDF9, GDI1, GFRA1, GHRHR, GIPR, GKN2, GLI1, GMIP, GMPS, GPAA1, GPAM, GPR52, GPR55, GRIN1, GRIN3B, GSK3A, GTF2IRD2B, GTF3A, H3-3A, H3C13, HADHA, HAT1, HAUS5, HCFC1, HCLS1, HDAC1, HERPUD1, HES7, HHEX, HIF1A, HIPK1, HK2, HMGCR, HMGCS1, HNF4A, HNRNPA1, HNRNPD, HOXA6, HPCA, HRAS, HSD17B12, HSD17B14, HSP90AA1, HSPA5, HSPB1, HTR2C, HUS1, HVCN1, ICAM1, IFNA1, IFNB1, IFT52, IGF1, IGLL1, IGSF9, IHH, IL10, IL13, IL17B, IL1B, IL34, IL4R, IL6, IL6ST, IL7, IMPA1, INPPL1, INSR, IRAK1, IRGM, ISG15, ITGA5, ITGAM, ITGB1, ITGB1BP1, ITGB2, ITPKB, ITPR3, JAK3, JAM3, JMJD6, JMY, JUN, KCNC1, KCNJ2, KCNT2, KDM1B, KDM2A, KDM4D, KIF2A, KITLG, KLF4, KLHL12, KLRK1, KPNA2, KREMEN1, KRT20, KRT6B, KRTAP1-3, KRTAP10-7, KRTAP26-1, LARGE1, LARP1, LATS2, LCAT, LCN1, LEFTY2, LGR4, LILRA5, LIMK1, LIPT1, LPAR1, LPAR3, LPAR4, LPO, LRP6, LRP8, LRRC32, LRRC7, LRRC8D, LRRK1, LTF, LYN, LZTR1, MACF1, MAGEF1, MAOB, MAP1LC3B2, MAP2, MAP2K1, MAP3K3, MAP3K7, MAPK1, MAPK10, MAPK3, MAPK8IP2, MARK2, MBP, MCC, MDN1, MEGF10, MEN1, MEOX2, MFRP, MN1, MOGS, MORC1, MOV10L1, MRPL45, MSTN, MT3, MTM1, MTOR, MVK, MX1, MXI1, MXRA8, MYADM, MYB, MYBPC3, MYH7, MYO18A, MYO1C, MYO5A, MZB1, NADK2, NAIP, NBN, NCAN, NCBP1, NCOR1, NDST1, NDUFA13, NEB, NECAB2, NEDD4L, NELFE, NFATC2, NFE2L2, NFKB1, NFKBIZ, NFS1, NHERF4, NKX2-5, NKX2-6, NLGN1, NME1, NOCT, NOG, NOTCH1, NOX4, NPC1, NQO1, NR0B2, NR1H4, NR4A2, NR4A3, NREP, NRP2, NSD2, NSDHL, NSMCE2, NTRK3, NUP133, NUP214, OGT, OPA1, OPRM1, OR1L8, OR2B6, OR2T1, OR2W1, OR5L1, OR8D2, OVOL2, OXTR, P2RX1, P3H1, PAG1, PAGR1, PANX1, PARP1, PARP9, PAWR, PAX4, PCSK4, PDGFD, PDGFRA, PDPK1, PENK, PEX1, PHKG2, PID1, PIN1, PKD2, PKMYT1, PLA2G2D, PLA2G2E, PLCG2, PLEKHA1, PLEKHA8, PLEKHG2, PLN, PLXND1, POLR3K, POPDC3, POR, PPP2CB, PRCP, PRDM1, PREX1, PRKAG3, PRKAR2A, PRKD1, PRKD2, PRKN, PRMT6, PROZ, PRUNE1, PSEN1, PSMA1, PSMA2, PSMB10, PSMB4, PSMC3, PSMD1, PSMD12, PSMD9, PSMF1, PTCH1, PTGES, PTK2, PTK2B, PTPN23, PTPRC, PTPRN, PTTG1, PUDP, PUM1, PYGB, PYM1, RAB11B, RAB11FIP2, RAB15, RAB1A, RAB29, RAB34, RAB3A, RAB3GAP1, RAC3, RAD9B, RASIP1, RASL10B, RBL2, RBM8A, RDX, REG1A, REXO1, RGS2, RHEBL1, RIPK1, RIPK2, RNF123, RNF149, RNF151, RNF180, RNF215, RNFT1, RNLS, ROR1, RPA1, RPGRIP1, RPL24, RPL26, RPL3L, RPL7A, RPS15, RRP1B, RSKR, RTN4, RUFY3, SAMHD1, SASH1, SCG2, SCIN, SCN3B, SCT, SCYL2, SDF2, SEH1L, SEMA3B, SEMA5A, SEMA6D, SERPINA5, SERPINB4, SH3YL1, SHH, SHISA6, SHPRH, SIGIRR, SIRT1, SIRT3, SIX1, SKIL, SLC19A1, SLC1A6, SLC25A2, SLC25A5, SLC38A9, SLC41A1, SLC45A3, SLC5A8, SLC7A13, SLC9A2, SLC9A8, SLC9B2, SLC9C2, SLF1, SLFN11, SLITRK3, SLITRK6, SLN, SMAD2, SMAD3, SMC3, SMG7, SMPDL3B, SMURF1, SNAI2, SOD1, SOS1, SOX11, SOX15, SOX4, SPATA13, SPTBN5, SRGAP2C, SRP9, SSRP1, ST6GAL1, ST6GALNAC3, ST8SIA5, STAT3, STT3B, STX3, STXBP1, SUFU, SUZ12, SYNPO2L, SYT12, TAB3, TADA2B, TAF9, TBATA, TBX1, TERF1, TEX11, TFAP2B, TFDP2, TGFA, TGFB1, TGFBRAP1, TH, THBS1, THRB, THY1, TICAM1, TIGD5, TIPIN, TLR2, TLR9, TLX2, TMEM102, TNF, TNFRSF14, TNFRSF17, TNP2, TNRC6A, TPM1, TPR, TRIM54, TRPV2, TTBK1, TUBA4A, TUBB, TUBG1, UBE2A, UBE2L5, UBE2U, UBIAD1, UBR4, UCP1, UCP2, UFD1, USP17L2, VAMP3, VEGFA, VEGFC, WDR1, WDR19, WDR35, WNT10A, WNT4, WWTR1, XBP1, YBEY, YOD1, YWHAE, YWHAH, ZBTB46, ZDHHC11, ZNF830, ZW10
Column: bt-30-1-98-supple2.xlsx-GO_BP-Unnamed_193

Genes (674): AAAS, AATF, ABL1, ABT1, ACAD10, ACAD11, ACADVL, ACHE, ACR, ACTB, ACVRL1, ADAMTS16, ADGRD2, ADGRG3, ADIPOQ, ADIPOR2, ADORA1, AGER, AGT, AHCY, AIDA, AKAP8L, AKT2, ALAD, ALCAM, ALKAL2, AMER1, AMH, ANKRD1, ANKRD53, ANPEP, ANXA1, AOPEP, APBA2, APC, APOA1, APOA4, APOBEC3H, APOD, APOE, APOOL, APPL1, AQP1, ARF6, ARHGEF10L, ARV1, ASAP1, ASNSD1, ATF4, ATF5, ATM, ATP2B4, ATP6V0A2, ATP6V0D2, AURKB, AURKC, AVPR1A, AVPR2, B3GALT1, B3GAT2, B4GALNT1, BAIAP3, BAK1, BBS4, BCL10, BCL11A, BDH2, BEX4, BMAL1, BMP10, BMP15, BMP2, BMP4, BMPR1A, BMPR1B, BNIP3L, BRCA2, BUB1B, CAAP1, CACNA1B, CACNA1I, CACNA2D2, CALCA, CALCR, CALM2, CALR, CASP4, CASQ2, CAV3, CCDC42, CCL1, CCN2, CCN3, CCND1, CCT3, CD1E, CD200, CD247, CD320, CD40, CD93, CDC42, CDC42EP4, CDON, CDS2, CDY1B, CELA1, CELSR1, CEP152, CEP295, CEP83, CHMP4C, CIART, CIDEB, CITED1, CLASP1, CLDN18, CLSPN, CNGA3, CNOT6, CNTN1, CORO1C, COX7A2, CPLX3, CRB2, CREBRF, CRH, CRIPTO, CRK, CRTC1, CRY2, CRYAA, CSF1R, CSHL1, CSNK1D, CSRP1, CST9L, CT45A6, CTBS, CTC1, CTIF, CTNNA1, CTNNA2, CTRL, CTSL, CUBN, CXCL10, CYFIP2, CYP2D6, DAB1, DAPK1, DCTN5, DDB1, DEFB104A, DHODH, DHX9, DICER1, DKK1, DLG5, DLL1, DLX1, DLX2, DMD, DNM2, DNM3, DNMT3A, DNMT3B, DPM3, DPPA3, DR1, DRD2, DRD3, DSG3, DTX1, DVL3, EDEM2, EDN1, EDNRB, EEF1A2, EFEMP1, EFNA1, EFNB3, EHD4, EIF2AK2, EIF2B4, ELF2, EMB, ENG, ENO1, ENPP3, EP300, EPB41L3, EPCAM, EPGN, EPHA4, EPHB1, EPHB3, ERBB3, ERBB4, ERN1, ESR1, ETF1, EZR, FADD, FAM13B, FARS2, FASN, FBXL19, FBXL5, FBXO22, FBXO9, FCER1G, FCGR2B, FGB, FGF23, FGFBP3, FIS1, FLNA, FLRT1, FOSL1, FOXF1, FOXL2, FOXO3, FOXO4, FXR2, FXYD1, FXYD7, FYTTD1, FZD1, FZD5, FZD7, GAB1, GABRA1, GABRE, GAPDH, GAS1, GBX2, GFM2, GFRA2, GGA3, GH1, GHSR, GLE1, GLI1, GLI2, GOT1L1, GPAT3, GPER1, GPR37, GRHL3, GRIN2A, GRP, GSK3B, GSPT1, GSTM2, GSTO1, GYG1, H2AP, H2BC12, H3-3B, HADHB, HAO2, HCK, HCN1, HDAC2, HDAC4, HELZ2, HLA-G, HMCN1, HMGA2, HMGB1, HMGCR, HMGCS2, HMOX1, HNRNPD, HNRNPK, HNRNPU, HOXA7, HPN, HPS4, HRAS, HSF1, HSP90AA1, HSPA5, HYAL1, HYAL3, IAPP, IFNA2, IFNG, IFT80, IGF1R, IGSF11, IGSF9B, IL10, IL13RA2, IL1B, IL1R1, IL2, IL21, IL27, IL6, IL7, IMPA2, INAVA, INPP5J, INSR, IQGAP1, IRAK2, IRS1, IRX3, ITCH, ITGA8, ITGB2, JAG1, JAG2, JAGN1, JAK2, KCNC2, KCNJ11, KCNJ3, KCNN4, KCNRG, KCNU1, KCTD6, KDM1A, KDM2B, KIF11, KLF4, KNG1, KPNA3, KRT7, KRT83, KRTAP1-1, KRTAP10-9, LAMA1, LAMTOR1, LCE2B, LCP1, LDLR, LPAR4, LPL, LRCH1, LRP5, LTF, LYN, MAML1, MAP2K2, MAP2K3, MAP3K8, MAP4K4, MAPKAPK3, MAPT, MATN4, MAVS, MCOLN1, MDM2, ME1, MED1, MEF2C, MEIKIN, MEOX2, MGST1, MICALL2, MIF, MPST, MTHFR, MTOR, MUC1, MUL1, MVP, MYD88, MYF5, MYH8, MYLK3, MYMK, MYO1C, MYOC, MYOCD, MYORG, MYPN, NAA60, NAE1, NCAPG2, NCK1, NCKAP1L, NCKIPSD, NCOR1, NDRG4, NDUFAF2, NDUFS6, NDUFS7, NEDD4, NEDD4L, NFAM1, NFATC3, NFKB1, NFKBIL1, NKX2-1, NKX2-5, NLE1, NLGN1, NLGN2, NOX5, NR1D1, NR1H2, NR2E1, NR3C1, NR4A3, NRP1, NSF, NUDT12, NUDT16L1, NUP155, NUP210, NUP62, NUPR1, NUSAP1, NVL, OBSCN, OGG1, OGT, OIP5, OLFM2, OPRD1, OR1J4, OR1N2, OR2J2, OR2V1, OR5D18, OR8B4, OSBPL2, P2RX1, P2RX2, P2RX4, P2RX7, P2RY12, PAK1, PANX3, PAPSS2, PAQR3, PARP1, PAX2, PAX6, PAX8, PBK, PBX1, PCBD2, PCDH10, PDCD4, PDCL3, PDGFC, PENK, PEX6, PF4, PGC, PI15, PICALM, PIK3C3, PIK3R5, PIK3R6, PIP5K1C, PIRT, PITX2, PKD2, PKM, PLCD4, PLEK, PLK3, PNKD, POLR1F, POMZP3, POU4F2, PPARA, PPARG, PPEF2, PPFIA2, PPP1CA, PPP1R2, PPT1, PRDX2, PRKCA, PRKCE, PRKCQ, PRMT1, PRNP, PRODH, PRR16, PSEN1, PSEN2, PSMA3, PSMA8, PSMB5, PSMC1, PSMC4, PSMD13, PSMD2, PSTPIP2, PTEN, PTGER3, PTH, PTPN2, PTPN6, PTPRJ, PTPRN, PTPRO, PYGL, RAB11FIP2, RAB13, RAB3C, RAB3GAP1, RAB5A, RASAL1, RASGEF1B, RBM10, RBM38, RBM46, RBM8A, REL, RELA, REN, RGCC, RGN, RHOJ, RIF1, RIOK2, RIPK2, RIT2, RMI1, RND1, RNF169, RNF207, RNFT1, ROCK2, ROPN1, ROR2, RORA, RPA2, RPL10, RPL26, RPL5, RPS3, RPS6KA1, RRS1, RTN4, RUBCN, RUNX2, RYK, SAMD14, SASH3, SCIN, SCRIB, SDHAF4, SDR16C5, SEC13, SEC16B, SEL1L, SEMA6A, SERINC5, SESN2, SFPQ, SFRP2, SGCB, SGMS1, SHC2, SHH, SIRT1, SLC1A7, SLC25A1, SLC4A11, SLC6A19, SLC6A4, SLC8A1, SLC9A3, SLIT2, SLMAP, SMAD3, SMAD7, SMARCA1, SMO, SMURF1, SNAP29, SNAP47, SNAPIN, SNU13, SOAT2, SOCS1, SOCS5, SOCS7, SOD1, SOX17, SOX4, SOX8, SPARC, SPATA19, SPPL3, SRI, SRPX, ST3GAL1, STAT3, STEAP2, STK39, STRA6, STX4, STX8, SULF1, SYBU, SYPL2, TAC4, TAF1L, TAF7, TAF9B, TAOK2, TATDN2, TBC1D10C, TBX15, TDRD1, TEC, TFR2, TGFB1, TGFBR1, THBS1, THEM4, TIE1, TLR2, TLR3, TMBIM6, TMF1, TNF, TNFAIP3, TNFRSF11A, TNFRSF12A, TP53, TRA2A, TRABD2B, TRAK1, TRIL, TRIM46, TRMT13, TSC1, TSR2, TUBA1A, TUBG1, TUBGCP4, TYSND1, UBASH3B, UBE2D3, UBL4B, UCN, UCP2, UNC13D, UNG, USP24, VAMP1, VAPB, VPS28, VPS35, VPS37B, WDR18, WIZ, WNT5A, WRN, XRCC6, ZBTB1, ZBTB16, ZBTB7B, ZC3HAV1, ZEB1, ZFP36, ZFP36L1, ZFP36L2, ZMYND8, ZNF451, ZNF502, ZNRF3
Column: bt-30-1-98-supple2.xlsx-GO_BP-Unnamed_194

Genes (670): AAK1, ABAT, ABL1, ACACB, ACHE, ACLY, ACOX2, ACSL1, ACSM4, ACSS1, ACTB, ACTR3C, ACVR2B, ADM2, ADNP2, ADORA2A, ADRA1B, AGRN, AK1, AKAP6, ALDH3B1, ALG12, ALK, ALX1, AMOT, ANGPT2, ANGPTL3, ANKLE2, ANKRD17, ANXA7, AP3D1, APOA1, APOA5, APOC1, APP, AQP2, AREG, ARID2, ARID3A, ARID4B, ARL2, ASAH1, ASCL2, ASNS, ASPDH, ATAD5, ATG16L1, ATM, ATP13A5, ATP1A1, ATP2B1, ATP6V1C2, AURKA, AVP, B4GALNT1, B4GALT1, BAAT, BAIAP2L2, BBS12, BCL2, BDNF, BIN1, BMP10, BMP4, BMPR2, BRD7, BRINP3, CACNA1C, CACNA1H, CACNA2D2, CACYBP, CAD, CADPS2, CALM3, CAMK1, CARD18, CASP5, CASP8, CASR, CAT, CATSPER4, CAV3, CBFA2T3, CC2D2A, CCL3, CCNB1, CCR7, CD101, CD4, CD40, CD46, CD47, CD74, CDC50A, CDC73, CDH26, CDK1, CDKL3, CDON, CDY2A, CELSR1, CEP131, CEP68, CFLAR, CHMP2A, CHMP4C, CITED1, CKAP2, CLPSL1, CNOT12, CNOT6L, CNOT7, CNOT8, CNTNAP1, COMMD1, COMMD9, COQ5, CORO1C, COX10, CPT1A, CPT1C, CREB1, CRHBP, CRHR1, CRKL, CRP, CRY1, CSF2, CSK, CSNK1E, CST9, CT45A1, CTBP1, CTNNA2, CTNNB1, CTSB, CUL7, CXADR, CXCL16, CXCR4, CYB5R3, CYBA, CYP26B1, CYP2E1, CYTH3, CYTL1, DAB2IP, DAG1, DAND5, DCANP1, DCST1, DDB2, DDOST, DDR2, DDX11, DEPDC1B, DERPC, DHRS11, DLX2, DLX5, DNAI1, DNAJC16, DNM1, DNMT1, DOK7, DPEP1, DRC2, DRD3, DSCAM, DSP, DSTYK, DTNBP1, DTX3L, DUSP22, DYRK3, DYSF, DZIP1, EDNRA, EFNA1, EFNA5, EGR3, EHD3, EHHADH, EIF2B3, EIF3K, ELOVL2, EMX1, ENDOG, EP300, EPAS1, EPB41L5, EPHB2, EPHB4, EPRS1, EPS8, EREG, ESR1, ESR2, ETFA, ETNK2, ETV5, EXOC4, EZH2, FADD, FANCM, FBP2, FBXL12, FBXO45, FBXO7, FBXO8, FCER1G, FCN1, FES, FGF1, FGF19, FGF23, FLNB, FLT4, FMN2, FOXF2, FOXJ1, FOXO4, FOXP2, FXYD3, FXYD6, FYB1, FYB2, FYN, FZD5, FZD8, FZD9, GAA, GABRA2, GABRA5, GABRG1, GAL, GAPDH, GAS6, GATA2, GATA3, GBA1, GDF2, GFRA3, GH2, GHR, GHRL, GJA5, GJB2, GLI3, GOLGA3, GPR18, GPX1, GRB2, GRIA1, GRIN2C, GSN, GSTZ1, GTPBP1, GUCY1A1, GYS1, HADH, HAVCR2, HBA1, HBEGF, HDAC3, HGF, HIF1A, HIRA, HJV, HMGB2, HMGB4, HMGCS1, HMOX1, HMX2, HNRNPA2B1, HOXA9, HOXB2, HPCA, HRAS, HRG, HRH1, HS3ST2, HSD3B1, HTR2B, HTRA3, HUS1, ID1, ID2, IDO1, IFIH1, IFNA4, IFRD1, IGF1, IGFBP5, IL10, IL13, IL18RAP, IL1R2, IL2, IL23R, IL2RA, IL2RB, IL36RN, IL38, IL6R, IL9, IMMP2L, INPP5F, INS, INSRR, IPO5, IRS2, ITGA1, ITGA4, ITGB1BP1, ITGB3, ITPKB, JAK3, JPH1, KARS1, KCNB1, KCNC3, KCNE5, KCNJ4, KCNS3, KDR, KIF17, KIF2B, KIFC1, KLK3, KPNA4, KPNB1, KRT8, KRT84, KRTAP10-1, LAX1, LEP, LGMN, LGR5, LHX1, LMX1A, LPAR3, LRFN4, LRP1, LRRC4C, LRRK1, LRRTM2, LSM14A, LTA, LYN, LZTS2, MAD1L1, MAGED1, MAP1LC3A, MAP2K1, MAP2K3, MAP2K6, MAP3K7, MAP6D1, MAPK14, MAPK3, MAPK8IP2, MBD2, MCEE, MCFD2, MCHR1, MCM9, MCOLN2, MECP2, MED1, MEN1, MET, MFSD2A, MGAT4C, MGAT5, MIA3, MID1IP1, MIGA1, MINAR1, MISO1, MLYCD, MMACHC, MMP3, MMS19, MRPL43, MSN, MSX2, MTF2, MTMR1, MTMR4, MTOR, MUC1, MUS81, MYF6, MYOC, NBN, NCK1, NCS1, NDP, NDST1, NDUFS7, NEK2, NEUROD2, NFATC2, NFATC4, NFE2L1, NIPBL, NKAIN1, NKD1, NKX3-1, NKX3-2, NME5, NODAL, NOP2, NOVA1, NR1H4, NR2C1, NR4A1, NRP1, NSD2, NUP153, NUP54, NUP93, NUS1, ODF4, OGDH, OPA1, OPRK1, OR1N1, OR2H1, OR2M4, OR2T1, OR5AS1, OR9G4, OXTR, P2RX3, P2RX7, P2RY1, P2RY12, PAK3, PAM16, PAPSS1, PAQR5, PARP1, PARP10, PAX5, PCID2, PCK1, PCNT, PCOLCE, PCSK9, PDCD4, PDE12, PDPK1, PDS5B, PEAK1, PEX7, PF4V1, PGAM5, PHF14, PIK3R4, PIK3R6, PIWIL4, PJA2, PKD2, PLCE1, PLEKHG6, PLK5, PLS1, PLSCR1, PLXNA2, PLXNB2, PMAIP1, PML, POLDIP3, POR, POU1F1, POU3F3, PPARD, PPARG, PPFIA1, PPP1CB, PPP1R3A, PRKAA1, PRKACB, PRKAR2B, PRKCA, PRKCE, PRKCH, PRKCZ, PRKD2, PRMT7, PRSS12, PSD2, PSMA1, PSMA2, PSMA4, PSMB6, PSMC2, PSMC5, PSMD10, PSMD3, PSME1, PSTPIP1, PTEN, PTGER4, PTH1R, PTK2, PTN, PTPN6, PTPRC, PTX3, PUM2, PYCARD, PYGM, RAB18, RAB21, RAB27A, RAB30, RAB3IP, RAD21, RAET1E, RALA, RALB, RARRES2, RASSF2, RB1, RELB, REM2, RESF1, RET, RHOJ, RIOK1, RIPOR1, RNF20, ROBO1, ROR2, RPA3, RPL11, RPL14, RPL23, RPL27, RPL36, RPS3, RPS6KA3, RPS7, RSAD2, RUNX3, RXFP3, S1PR2, SEC16B, SEMA3D, SEMA3E, SEMA6D, SERAC1, SERPINA10, SERPINE1, SESN3, SETD9, SFPQ, SGCD, SH2D1A, SHANK1, SHARPIN, SIAH1, SIPA1, SIRPA, SIRT1, SIRT2, SIX1, SKP2, SLC25A32, SLC25A6, SLC38A7, SLC3A1, SLC5A12, SLC8A3, SLC9A5, SLCO6A1, SLIT3, SMAD4, SMAD7, SMC5, SMO, SNCA, SNX14, SNX6, SNX9, SOD2, SOX14, SOX8, SOX9, SPG11, SPI1, SPINK9, SPP1, SRC, SRF, SRI, ST3GAL2, STAP1, STAT1, STAT3, STIM2, STXBP1, STYX, STYXL1, SWI5, SYCP1, SYNE2, SYNPO2, SYPL2, TAF15, TBXT, TDRD6, TEAD2, TEK, TENT2, TERF1, TGFA, TGFB1, TGFB2, TGFBR2, TIAM1, TKFC, TLR3, TLR4, TMED5, TMEM119, TMEM38B, TNFAIP3, TOR1A, TPCN2, TPM1, TPR, TRAF6, TRDMT1, TRIM45, TRIP13, TRPV2, TSC2, TSPY1, TSPYL2, TSPYL5, TTN, TWIST2, UBA5, UBE2L3, UCMA, UCP2, UCP3, UFL1, USP39, VAMP2, VAPA, VPS18, VSNL1, VTCN1, WAC, WEE1, WNK1, WNT5A, WT1, XCR1, ZBTB7A, ZC3H12A, ZEB1, ZFYVE16, ZNF365, ZP4
Column: bt-30-1-98-supple2.xlsx-GO_BP-Unnamed_195

Genes (666): A2M, ABHD1, ABLIM3, ACAP2, ACE2, ACOX3, ACSL3, ACSM5, ACSS1, ADAMTS1, ADAMTSL2, ADGRV1, ADORA2A, ADORA2B, AGER, AGRP, AGT, AHCY, AIMP1, AK2, AKT1, ALAS2, ALK, AMHR2, AMIGO1, AMOTL1, ANG, ANKRD1, ANKRD27, ANXA1, ANXA6, APAF1, APBB1, APLN, APOE, APP, ARHGAP21, ARHGEF10, ARHGEF9, ARPC5L, ASF1A, ASS1, ATF2, ATG5, ATIC, ATM, ATN1, ATP7A, BARHL2, BBS10, BCDIN3D, BCL11A, BDH2, BDKRB2, BHLHE40, BIN1, BMP4, BMP5, BMPR2, BOD1, BOK, BRCA1, BRIP1, BSG, CACNA1D, CACNA1G, CALM1, CALML3, CAMKV, CARD11, CARTPT, CASP9, CAV1, CAV3, CCL19, CCN1, CD151, CD274, CD28, CD2AP, CD44, CDC26, CDC42EP4, CDK5R1, CELSR1, CHMP4A, CHMP4B, CHPF2, CHRNA10, CLIC4, CNGA4, CNOT7, CNTF, COBL, COX15, COX6A1, CPT1B, CPZ, CRHR1, CRHR2, CRLF3, CRP, CRTC2, CRX, CRYBA1, CSF3, CSH1, CSNK1A1, CTH, CTNNB1, CTSB, CTSD, CTTN, CUEDC2, CUL3, CXCR3, CYBB, CYFIP2, CYP2F1, CYP39A1, CYTH1, DAB2IP, DACT1, DCAF16, DCP2, DCUN1D3, DDX1, DDX21, DDX4, DERL1, DGAT2, DGKG, DGKK, DLL1, DMRT1, DNAJA1, DNM3, DNMT3A, DNMT3B, DPM1, DPY19L2, DSEL, DSG4, DSPP, DUSP1, DVL1, DVL2, E2F1, E4F1, ECPAS, EFHC1, EFNA1, EFNA5, EGF, EIF2B2, EIF6, ELK3, EME1, ENG, ENO1, ENPP2, EPHA3, EPHB6, ERBB2, ERCC2, EREG, ERI1, ESRRA, ETFB, EYA1, F2, FAF2, FAM162A, FAR1, FBP1, FBXO6, FBXW7, FCER2, FCGR2A, FCGR2B, FCHO1, FCN2, FCN3, FER, FGF10, FGF2, FKBP4, FLRT3, FNTA, FOLR1, FOXA1, FOXA2, FOXC1, FOXE3, FOXF1, FOXG1, FRK, FTH1, FXYD4, FYN, GABRA3, GABRG2, GAR1, GATA2, GATA3, GATA4, GCLC, GEN1, GHR, GHRH, GLRA1, GLRX2, GMFB, GNA11, GNL2, GPAM, GPER1, GRB2, GREM1, GRHL2, GRID1, GRN, GSDMD, GTF2H5, GYS2, H3C15, HACD1, HACD3, HAUS8, HBA2, HDAC4, HES1, HIF1A, HIPK1, HJV, HMGA1, HMGA2, HMGCR, HMGCS2, HMGN3, HNRNPA1, HOXA10, HPCA, HRH1, HSD17B8, HSD3B2, HSF1, HTR1B, HTR2A, HTRA2, HYAL2, ICAM1, ID2, ID4, IDH1, IFI16, IFNA5, IFT54, IGF2, IGL, IKBKG, IL10, IL11, IL13, IL17RC, IL18R1, IL1B, IL2RG, IL36R, IL4, IL7R, INHBB, INPP1, INSIG2, INSR, INTU, IQGAP3, IRF5, IRF8, ITGA10, ITGAM, ITGB4, JAK2, JAM3, JMY, KANK1, KANK2, KAT2B, KAT6A, KCNC4, KCNE4, KCNJ5, KCTD11, KDM1B, KDM5A, KDR, KIF25, KIF2B, KIF5B, KIFAP3, KIR2DL4, KIT, KLHL12, KLHL15, KMT2D, KPNA5, KRAS, KRT85, KRT9, KRTAP10-11, KRTAP9-9, LATS1, LCA5, LCA5L, LDB1, LDHD, LDLR, LEF1, LIF, LIME1, LIPC, LMCD1, LMNA, LPAR3, LRIG2, LRP4, LTF, MAP1S, MAP2K2, MAP2K5, MAPK14, MAPK8, MASTL, MBP, MCHR1, MED25, MEF2C, MEIOB, MEPCE, MESP1, METTL14, MFN2, MIB1, MIP, MME, MMP12, MMP8, MMP9, MORC2, MOXD1, MPC2, MPIG6B, MPO, MSH6, MT4, MTCL2, MTM1, MVB12B, MX2, MYF5, MYH6, NAPB, NAXD, NCK1, NCK2, NCOA7, NEB, NEFL, NEUROD1, NEUROG1, NFATC4, NFE2L1, NFE2L2, NHERF1, NHLRC1, NLE1, NLRP1, NLRP2B, NME1, NOS1, NOS1AP, NOS2, NOVA2, NPHP3, NPM1, NQO1, NR1H4, NR2C2, NR2E1, NR2F2, NR4A3, NSUN2, NTN4, NTRK3, NUMA1, NUP160, NVL, OC90, ONECUT2, OPHN1, OPRK1, OPRL1, OR10A4, OR1L3, OR2J2, OR2L2, OR8K5, OSBPL2, OTOF, OVOL2, P2RX3, P2RX4, P2RY1, P2RY10, PABPN1, PALLD, PARM1, PCDHB16, PCK1, PCK2, PDCD2, PDXP, PEAK1, PECAM1, PELI2, PEX10, PEX16, PICK1, PIGM, PIGY, PIK3CD, PINK1, PITX3, PLIN5, PLN, PLPP4, PMAIP1, PMPCA, PNP, POLD4, POU2F2, PPARG, PPAT, PPP1CC, PPP1R3C, PPP2R2A, PPP4R2, PRKAA2, PRKCA, PRKCD, PRKCE, PRKCI, PRKD1, PRKD2, PRKDC, PRKN, PRMT2, PRNP, PRPF18, PSMA2, PSMA3, PSMA5, PSMA8, PSMB7, PSMC3, PSMC6, PSMD4, PSME2, PSME4, PTF1A, PTGDS, PTGS2, PTN, PTPN11, PTPN2, PTPN22, PTPN3, PTPRC, PTX3, PUM1, PYCARD, PYDC1, QPCT, RAB12, RAB13, RAB21, RAB39B, RAC1, RAD18, RAD21L1, RAD51, RAD51C, RANBP2, RAPGEF1, RARA, RASAL1, RBM4B, RBMY1B, RC3H1, RELN, RFFL, RFPL1, RGPD8, RHEB, RHOA, RHOT1, RHOV, RICTOR, RIOK2, RIPOR2, RNF34, ROBO2, ROCK1, ROCK2, RPL10, RPL12, RPL30, RPS3, RPS6KB1, RRM1, RSF1, RUVBL1, RYBP, S100A14, SACK1D, SCG2, SCGB1A1, SCMH1, SCN1B, SEC22C, SEMA5B, SEMA7A, SERAC1, SERP1, SERPINA1, SERPINF1, SESN1, SETD2, SGTA, SH3TC2, SHH, SIRT2, SIX3, SKP2, SLC12A1, SLC17A8, SLC24A2, SLC25A30, SLC26A3, SLC26A6, SLC30A1, SLC34A3, SLC3A2, SLC5A8, SLC8B1, SLC9A1, SMAD5, SMG1, SNAI2, SNAP47, SNW1, SNX9, SOCS2, SOD1, SOX1, SOX11, SPAG9, SPINK13, SPINK8, SPIRE2, SPR, SRD5A1, SRF, SRI, SRPK1, SRSF1, SS18L2, SSTR5, SSX2IP, ST18, ST3GAL4, STAP1, STAT1, STAT2, STK11, STOML2, SUDS3, SVIP, SYT3, SYT7, TAF1, TAF4B, TAL1, TAOK1, TARDBP, TBC1D10A, TBC1D7, TBX1, TCAP, TCF15, TEKT2, TERB2, TERT, TFAP2D, TGFB1, TGFB1I1, TGFBR1, TGFBR3, THOC1, THOC3, THRAP3, TIMELESS, TLR4, TMED7, TMEM100, TMEM108, TMIGD3, TMOD4, TMSB4Y, TNF, TNFSF12, TNFSF4, TNIP2, TNS2, TOP2A, TRAF2, TRH, TRIB3, TRIM27, TRIM37, TRIM46, TRPA1, TRPM4, TRPV3, TRPV4, TSPAN6, TSPYL1, TTK, TUBB2B, TXNDC12, UBB, UBE2B, UCP1, UNCX, UPRT, USP17L2, USP33, VAMP7, VCP, VEGFA, VPS13D, VPS35, VSX1, WDPCP, WEE2, WNT10B, WNT4, WNT7A, XKR7, XPR1, XRCC1, ZACN, ZBTB49, ZFP36L2, ZFPM2, ZP3
Column: bt-30-1-98-supple2.xlsx-GO_BP-Unnamed_196

Genes (665): AACS, ABCC1, ABL1, ACACA, ACBD6, ACHE, ACOT11, ACSF3, ACSL4, ACTN4, ADAM15, ADAM21, ADAM9, ADCY10, ADGRA2, ADIPOQ, ADIPOR1, ADORA1, ADORA2B, ADRA2A, ADRA2B, ADRB2, ADTRP, AFDN, AGER, AHI1, AJUBA, AK4, AKR1C3, AKT1, AMBP, ANAPC5, ANKRD17, ANO6, AP2M1, AP2S1, AP3B1, APAF1, APBB1, APEX1, APLF, APOC2, APOE, APOF, APP, AQP3, ARB2A, AREG, ARF1, ARG1, ARHGAP35, ARHGEF40, ARHGEF7, ARID5B, ARK2C, ARL6, ARL6IP1, ATAD5, ATP13A2, ATP1A1, ATP1A2, ATP6V0D2, ATP7A, AXIN2, B9D1, BAIAP3, BAX, BBS4, BCL11A, BCL2, BCL3, BDNF, BHLHA15, BLK, BLOC1S5, BMP2, BMP7, BMPR1A, BRAF, BRI3, BRMS1, BST2, BTBD10, C3, CACNA1I, CADM3, CALM1, CALM2, CALR, CAMK2D, CAMSAP3, CARD11, CASP8, CASR, CAT, CBR4, CBX5, CCBE1, CCL1, CCL28, CCNB1, CCR2, CD109, CD28, CD38, CD46, CD47, CD84, CDC73, CDK1, CFLAR, CIAO1, CLC, CLOCK, CLSTN1, CNOT10, CNTN1, CORO1C, COX6A2, CPLX3, CPT2, CR1, CREBBP, CRH, CRIM1, CRK, CRP, CRYBA4, CSF1, CSH2, CSNK1D, CSNK2A1, CSTA, CTBP2, CTDP1, CTNND2, CTSD, CTSS, CUL3, CUL4A, CXCL1, CXCL12, CXCL8, CYFIP1, CYP2J2, DAPK3, DCST1, DDIT3, DDX3X, DEFA1B, DFFA, DHODH, DHX34, DIO1, DISP3, DKK1, DLL4, DNAH11, DNM2, DNMT3B, DOCK3, DPEP1, DPM2, DRD1, DSPP, DUSP15, DUSP3, DVL2, DYRK1A, E2F1, E2F7, EEF1A2, EFNA3, EGF, EGFR, EIF2B5, ELL3, ELN, ELOVL4, EML4, EN1, EP300, EPHB3, EPHX1, EPO, EPS8, ERCC6, EREG, ESRRB, ETFDH, EVL, EXOC4, F2, FAM168A, FAM3A, FANCC, FBXO5, FBXW11, FCGR1A, FCGR2B, FES, FGA, FGF21, FGF3, FGFR2, FGFRL1, FIG4, FIP1L1, FLRT2, FNTB, FOXC1, FOXI1, FOXM1, FOXP1, FPR1, FZR1, G6PD, GABRA4, GABRG3, GALNT1, GATA2, GATA4, GATA5, GATA6, GATC, GCLC, GDF15, GEN1, GHRH, GHRHR, GHSR, GLRA2, GNA12, GNPAT, GNRH1, GPR119, GPR17, GPR32, GPR35, GPR68, GPRC5B, GPS1, GRAP2, GREM1, GRIK2, GRIN3A, GRXCR1, H1-0, H4C9, HADH, HAVCR2, HBEGF, HBM, HDAC4, HDGFL3, HIF1A, HK1, HMGA2, HMGN3, HMOX1, HNF4A, HNRNPA2B1, HOXA11, HP, HPRT1, HRC, HSD11B1, HSD17B12, HSPA1A, HSPA1L, HTR2A, HTR2B, HTRA2, ID1, IDH2, IFITM1, IFNA6, IFT54, IGFBP2, IGHMBP2, IGLL1, IL10, IL12A, IL13RA2, IL15, IL1R2, IL1RAP, IL4R, ING2, INPP5A, INS, IPO5, IRS1, ITGA8, ITGB1, ITGB5, JADE1, JAK3, JCHAIN, JSRP1, JUN, KARS1, KCNJ6, KDM1A, KHK, KIF21B, KIF22, KIR2DL4, KISS1, KLHL22, KRAS, KRT10, KRT6A, KRT86, KRTAP10-2, KRTAP4-6, LAMTOR2, LARS1, LATS1, LEPROT, LHX2, LHX8, LIN7C, LLPH, LPA, LPAR1, LPCAT1, LPGAT1, LPIN1, LRFN3, LRP1, LRP6, LYZ, MAP2K3, MAP2K6, MAP3K14, MAPK10, MAPK14, MCCC1, METTL3, MEX3D, MFHAS1, MICAL3, MINAR1, MMP12, MMP14, MMP28, MRAP, MRM2, MSN, MSTN, MSX1, MT-CYB, MTOR, MUC17, MVD, MYB, MYBPC3, MYH3, MYH7, MYOC, NBL1, NCK2, NCOA4, NDST1, NDUFA13, NDUFS1, NEB, NECAB2, NEK2, NEUROD2, NF1, NFE2L1, NFKB1, NIN, NIT2, NKAPL, NKD1, NKD2, NLGN1, NMRK2, NOS2, NOTCH1, NOXO1, NPSR1, NPTN, NR1D2, NR4A2, NRBP2, NSMF, NUP43, NUP58, NUPR1, NXT2, OPA1, OPRM1, OR1L1, OR2H1, OR2K2, OR5T2, OR6C6, OSM, OSTN, OTX1, OXSM, P2RX1, P2RX5, P2RY4, P4HB, PA2G4, PACRG, PACS2, PAK1, PANX1, PAX6, PAXIP1, PCK1, PDCD5, PDE4B, PELI1, PER2, PEX12, PGAP3, PHC1, PIK3R1, PIK3R3, PINK1, PKN1, PLA1A, PLEKHA1, PLET1, PML, POF1B, POMC, POT1, PPP1R2B, PPP1R3D, PPP2CA, PPP3CA, PPT2, PRAG1, PRKAB2, PRKCD, PRKCG, PRKCZ, PRKG2, PRKRA, PSEN1, PSMA3, PSMA4, PSMA6, PSMC4, PSMD1, PSMD5, PTGIS, PTK2, PTK2B, PTPN11, PTPN22, PTPN6, PTS, PVR, RAB11FIP5, RAC1, RAC3, RAD51B, RAD52, RANGRF, RARG, RASGRF1, RB1, RBM11, RBMY1J, RC3H1, RC3H2, RELA, RELL2, REN, RETN, RGCC, RHOA, RIC3, RINT1, RIPOR2, RND2, RNF152, RNF187, RNF26, ROCK2, ROMO1, RPL11, RPL14, RPL23A, RPL27A, RPS6KA6, RRM2, RSPO2, RUFY3, RYBP, S100A10, S100A8, S100A9, SALL1, SARNP, SART1, SASH3, SCIN, SCRIB, SCRT2, SEMA3D, SEMA3E, SEMA6A, SERPINE2, SERPINE3, SERPINH1, SESN2, SETD5, SFN, SGMS1, SGSM3, SH3BP1, SH3PXD2A, SHANK2, SHC1, SHOX2, SIRT2, SKI, SKIC8, SLC12A2, SLC1A2, SLC23A1, SLC26A3, SLC2A8, SLC30A1, SLC39A10, SLC39A6, SLC4A1, SLC7A3, SLC9A9, SMAD6, SMARCA2, SMARCAD1, SMO, SNX31, SNX9, SOHLH2, SOS1, SOX2, SOX6, SPACA6, SPAG9, SPG11, SPTA1, SPTBN4, SRD5A2, SRD5A3, SREBF1, SRF, SRSF2, SSTR2, ST3GAL3, STAC3, STAP1, STAR, STOML2, STOML3, STT3B, STXBP4, STXBP5L, SULF2, SUN2, SUPV3L1, SWAP70, SYCE3, SYK, SYNJ2BP, SYT11, SYTL4, TAF1, TAF9, TAOK2, TARBP2, TARDBP, TBC1D5, TBX1, TCAF1, TCAP, TCF21, TEK, TET3, TGFB1, TGFB2, TGFB3, THBS1, THBS4, THOC1, TICRR, TLX3, TMEM132A, TMEM216, TMEM8B, TMOD3, TNF, TNFSF11, TNPO1, TOMM20L, TOP2B, TP53, TRABD2A, TRAM2, TRAPPC12, TRH, TRIM11, TRIM72, TRMT13, TRPC6, TRPC7, TRPM4, TSPY3, TSPYL5, TSSK4, TTN, TUBB2B, TUBGCP5, TXN, TXNDC8, UBE2G2, UBE2K, UCP2, UMPS, UNC13A, USP17L4, USP47, VAMP2, VAPB, VAV2, VGF, VNN1, VPS13C, VPS36, VPS4A, VPS4B, WASF1, WASHC2C, WDR19, WDR41, WDR5B, WIPI1, WNK1, WNT2, WNT3A, WNT5B, WNT7B, XRCC3, XRCC5, XRCC6, YBX1, YWHAE, ZC3H12A, ZC3H8, ZFAND1, ZHX2, ZNF622, ZP4, ZW10
Column: bt-30-1-98-supple2.xlsx-GO_BP-Unnamed_197

Genes (657): ABCD1, ABL1, ABLIM3, ACACA, ACACB, ACAT1, ACE2, ACER2, ACOD1, ACSM2B, ACSS2, ADAM20, ADAMTSL2, ADGRG4, ADHFE1, AFDN, AGTR1, AHCYL1, AIG1, AKR1C3, AKT1, AKT2, ALDH1A2, ALDOA, ALDOC, ANAPC2, ANK3, ANKRD54, ANXA4, AOAH, AP1S1, AP5B1, APBB2, APC, APCS, APOA2, APOC3, APP, APPL1, ARF1, ARFGAP1, ARG2, ARHGEF11, ARHGEF15, ARID3C, ARL13B, ARNT, ASMT, ATAT1, ATG16L1, ATL1, ATP1A2, ATP1B1, ATP6V0D2, ATP6V0E2, ATP6V1C2, ATRAID, ATRX, AVP, AVPR1A, B4GALT1, B4GALT6, BAG4, BAK1, BARHL2, BARX1, BBC3, BCL10, BCL2, BCL6, BECN1, BMP4, BMPR1A, BNIP3, BOP1, BRAF, BRD4, BST1, C2CD5, C3AR1, CACNA1H, CACNA2D1, CACNG8, CALM3, CAMK2N1, CARD11, CARNS1, CASK, CASP9, CASR, CBLN2, CCL2, CCL7, CCN2, CCN3, CD58, CD74, CDC5L, CDK5R2, CEP131, CHD7, CHDH, CHMP2A, CHST2, CLEC4E, CLU, CNOT1, CNOT9, COG7, COL21A1, COL6A3, COX11, COX6B1, CPTP, CR2, CRKL, CRP, CRY1, CRYBB1, CSF1, CSF1R, CSF2, CSHL1, CSK, CSNK1E, CSNK2A2, CTCFL, CTH, CTSE, CTSG, CUBN, CXCL2, CXCR1, CYCS, CYLD, DAPK1, DCHS1, DCLRE1C, DDRGK1, DDX6, DFFB, DGCR8, DHFR2, DHRS7B, DHX58, DIAPH1, DIO2, DKK1, DLG2, DLL4, DMAP1, DNAJB14, DNAJC18, DNM2, DNMT3A, DNTT, DRD1, DRD2, DRD5, DUSP22, DVL1, DVL3, DYNLL1, E2F1, E2F2, EDN1, EEF1D, EFNA1, EFNB2, EGFR, EGR1, EHF, EIF2B1, EIF6, ELK4, EN2, ENY2, EOMES, EPGN, EPHA8, EPHB4, EPM2AIP1, EPO, EPS15, ERCC3, ERN1, ESCO1, ESRRG, EXPH5, F2R, FAM161A, FANCD2, FBH1, FBXO4, FBXW7, FCGR3B, FGB, FGF1, FGF19, FGF3, FGF4, FKBP15, FLRT1, FOXB1, FOXM1, FOXN1, FPR2, FTH1, FTL, FURIN, FXYD7, FZD9, FZR1, GABRA5, GABRP, GALNT2, GALR1, GATA3, GATA6, GBF1, GCA, GCG, GCLM, GCSAM, GDNF, GEMIN4, GHRHR, GHSR, GJB1, GJD4, GLIS1, GLIS3, GLRB, GMFB, GNA12, GNA15, GNAI1, GNG2, GNRH2, GOLPH3, GPER1, GPLD1, GPR174, GPRC5C, GPS2, GRSF1, GRXCR1, GSN, GYG2, H2BC1, H3-4, H3C7, H4C1, HAS1, HAVCR2, HBB, HCRT, HECW2, HES2, HEY1, HGD, HIGD1A, HIPK2, HK2, HLA-A, HMGB4, HMGN1, HMSD, HNRNPC, HOXA1, HOXB1, HRH1, HRH2, HSCB, HSD11B2, HSD17B11, HSF1, HSP90AA1, HSPA1B, HTR2B, HTR2C, IER3IP1, IFNA7, IFRD1, IFT38, IGF1, IGFBP2, IKZF3, IL12A, IL12B, IL15, IL15RA, IL2, IL5, IL6, ILDR2, IMPACT, INHA, INPP4B, INPP5B, INS, IPO5, ITGA4, ITGB1BP1, ITGB2, ITGB6, ITM2C, JCAD, JPH2, JUP, KARS1, KASH5, KAT2B, KCNA1, KCND1, KCNE5, KCNJ10, KCNJ8, KCTD13, KDM2B, KIF26B, KLKB1, KMT2D, KPNA1, KPNB1, KRT12, KRT14, KRT16, KRTAP10-5, KRTAP2-1, LACRT, LCK, LIMA1, LIME1, LIPF, LONP2, LPL, LRP5, LRRC32, LRRC38, LSM14B, MACROH2A1, MADD, MAP2K5, MAP2K6, MAP2K7, MAP3K6, MAP4K4, MAPK1, MAPK13, MATN4, MBOAT7, MDFI, MDGA2, MEIOC, METRNL, MGRN1, MICALL2, MIIP, MKKS, MMP14, MORF4L2, MOSPD2, MST1, MTM1, MTPN, MUC20, MVK, MYADM, MYB, MYH10, MYH6, MYO1C, MYOD1, MYOG, MZB1, NAPA, NAT10, NBEAL2, NCALD, NCBP2, NCK2, NCOA6, NCR1, NDEL1, NDFIP1, NECTIN1, NEDD9, NEUROG1, NF1, NFASC, NFATC4, NFE2L2, NFKBIA, NHERF1, NKD2, NKX2-1, NKX2-6, NME8, NNT, NOC2L, NOG, NOP53, NOX4, NPPC, NR2F1, NRARP, NSRP1, NTRK1, NUB1, NUP98, OPHN1, OR1J2, OR1L3, OR4K3, OR7A17, OR8H1, OSBPL3, OTX2, OXCT1, OXT, P2RX3, P2RX7, PAK2, PARP10, PAX7, PBK, PCOLCE2, PCP4, PDCD4, PDE4D, PDGFD, PDIA2, PDS5A, PDX1, PEX13, PGM2, PHF1, PHLDB2, PHOX2B, PIAS1, PID1, PIGY, PIK3CA, PINK1, PIWIL2, PKD1L1, PKD2L1, PLA2G4C, PLA2G5, PLA2G7, PLCD4, PLCG2, PMP22, PMS2, POLN, POR, PPP1R14A, PPP2R1A, PPP4R3B, PREPL, PRKAA1, PRKCE, PRKG2, PRKN, PRMT8, PSAP, PSMA4, PSMA5, PSMA7, PSMB8, PSMC5, PSMD11, PSMD2, PSMD6, PSMD7, PSMG2, PTGS1, PTGS2, PTK2B, PTPN11, PTPRC, PTPRD, PTPRJ, PTPRZ1, PURA, PYDC2, PYHIN1, QDPR, RAB7A, RAC2, RAD1, RAE1, RAET1G, RANBP1, RAPGEF6, RARB, RASA1, RBM24, RBM4, RDH10, RECQL4, REN, RFX4, RGCC, RGPD6, RHOB, RHOG, RIPK2, RND2, RNF168, RNF5, RORA, RPE65, RPL12, RPL24, RPL28, RRP9, RRS1, RTN4RL2, RUNX2, S100A11, S100A8, S100A9, SASH1, SDC1, SDC4, SEC13, SEMA3F, SEMA6A, SEMA7A, SERPINA2, SERPINF1, SGMS1, SH3BP1, SH3RF2, SIAH2, SIRPA, SIRT1, SLC12A3, SLC17A7, SLC25A12, SLC27A1, SLC2A1, SLC37A4, SLC38A1, SLC44A4, SLC46A2, SLC4A2, SLC5A3, SMAD5, SMARCA4, SMARCAL1, SMIM20, SMPD1, SMYD3, SNAP47, SNAPIN, SNX17, SOD2, SOX5, SOX9, SPIRE2, SPTAN1, SRPK2, SRSF3, SRY, SSTR5, ST8SIA1, STAP1, STAT3, STC1, STK36, SUMO1, SYCP1, SYMPK, SYN1, SYNDIG1, SYTL4, TAF2, TARBP2, TBC1D16, TBX2, TBXT, TCAF1, TCAF2, TCP11, TECR, TET2, TFAP2A, TGFB3, TGFBR1, THBS1, THEMIS2, THY1, TIA1, TIPARP, TJP2, TMOD2, TNFAIP3, TNFRSF12A, TNFSF11, TNIP3, TOP3A, TP53, TP53BP1, TRAK1, TRAM1, TRIAP1, TRIM27, TRIM32, TRIM34, TRIM40, TRIM6, TRIM8, TRPC6, TRPM2, TRPV1, TSPO, TSPY4, TTL, TUBG1, TWF1, UBE2V2, UCN, UCP3, UNC13C, UPF1, USP13, USP17L3, USP49, UTF1, VAMP7, VAPA, VAV1, VAX2, VDR, VILL, VIT, VSNL1, VWA2, WAC, WASL, WDR19, WDTC1, WNK4, WNT16, WNT5A, XDH, YWHAG, ZBTB46, ZFP36, ZMYND8, ZNF207, ZNF365, ZNF385A, ZNF703
Column: bt-30-1-98-supple2.xlsx-GO_BP-Unnamed_198

Paper: PMC8724844 (part 72 of 138)
